Paper: PMC6162224
Source: Rummagene, which extracts columns of genes from supplementary tables. Genes are given as human symbols even where the study used another organism, and not in the table's order.

Column: 41598_2018_Article_32908.nxml--Unnamed_0
Caption: A comparison among task periods without long breaks is shown in Table **2**  Comparisons among task periods without long breaksSBPDBPMAPHRSVCOTPR
Genes (5): AQP1, DBP, HR, SGSM3, TPR
